Gene lists read by software from the paper's tables and supplementary files (Rummagene). Names were converted to human gene symbols, whatever the organism studied; row order is not kept.

Genes (16): ATM, CCND1, CDC42, CLTC, DHX9, EGF, EP300, ESR1, GAPDH, PIK3CA, POLR2B, PTK2B, PTPRC, SMARCA4, TLR4, UBA52
Column: JCSM-16-e13661-s001.docx-5-Genes

Genes (7): ATM, CDC42, EGF, EP300, ESR1, PIK3CA, PTK2B
Column: JCSM-16-e13661-s001.docx-6-Gene_Name; JCSM-16-e13661-s001.docx-7-Gene_ID; JCSM-16-e13661-s002.csv--Unnamed_0

Genes (268): ABCA7, ABCD3, ABCE1, ABHD13, ACAP1, ACTR10, ACTR2, ACTR3, ADAM22, AGGF1, AGO4, AGPS, AMDHD2, AP5M1, AP5Z1, APPL1, ARHGAP33, ARHGEF1, ARHGEF10L, ARHGEF18, ASPSCR1, ATF6, ATG13, ATP6V1A, ATP6V1B2, BST1, BTAF1, C1GALT1, C1orf162, C3orf52, CACNB2, CAND1, CAPN10, CAPN15, CAPRIN1, CAPZA1, CARD6, CASP8AP2, CBL, CCDC88B, CCNY, CDC5L, CDC73, CEP350, CERS6, CHI3L2, CKMT2, CLTC, COG2, CPNE3, CPSF2, CPSF3, CROCC, CSE1L, D2HGDH, DDX1, DDX18, DDX46, DENND4C, DHX40, DHX9, DLAT, DLD, DR1, DRG2, DYNC1I2, DZIP3, E4F1, EIF2S1, EP300, EPC2, ERCC4, ERLEC1, ESR1, FAM135A, FAR1, FASTKD2, FBRSL1, FCHO1, FEM1B, FNDC3A, FRS2, FRY, FZR1, GANC, GAPDH, GAPVD1, GET4, GLIPR1, GNPAT, GPBP1, GPHRB, GPR137, GPR22, GPR52, HECTD2, HEXB, HMGCR, IARS2, IGIP, IPO7, IQGAP1, IREB2, KDELR3, KDM4C, KLF3, KNTC1, KTN1, LARP7, LHX4, LNPEP, LTBP4, LUC7L2, MAN1A2, MAP3K1, MAPRE1, MBNL1, ME2, MFSD1, MIA2, MIB2, MIIP, MON1B, MORF4L1, MROH1, MRPL1, MRPS6, MYRIP, NBEA, NDOR1, NECAP1, NFATC2IP, NIT1, NOP9, NUDT22, OXR1, PAK2, PAPOLA, PAPOLG, PCBP1, PCTP, PDCD6IP, PDS5B, PDZK1, PGAM1, PGAP2, PHF1, PHKB, PIAS4, PIGQ, PIGV, PIK3CA, PKD2L2, PLCXD2, PLXDC2, PNPLA2, POLR2B, POLR2G, POLR3G, PPM1B, PPM1E, PPP2R3A, PRR12, PRRC1, PSMD1, PSMD2, PTK2B, PTOV1, PTPRC, PWP1, RAB22A, RAD17, RANBP2, RANGRF, RARB, RB1, RBM27, RCSD1, REST, RGP1, RHBDD1, RHOT1, RHOT2, RMND5B, RNF2, RNF20, RPRD2, RUSC1, SACM1L, SEC23IP, SECISBP2, SGSM3, SH3GLB1, SIPA1L3, SLC25A38, SLC2A4RG, SLC30A7, SLC35A1, SLC5A3, SMARCA5, SMARCAD1, SMC3, SNX2, SNX30, SOAT1, SP1, SPON1, SRP72, SRSF8, STARD3NL, STK11, STX12, STXBP3, STYX, SWAP70, SYTL1, TAS2R4, TBC1D10C, TBCEL, TCAIM, TELO2, TIPRL, TLR4, TM9SF2, TMA16, TMX1, TNKS2, TRABD, TRPC1, TSPAN32, TTLL5, UBXN4, UFL1, UFM1, UGP2, ULK1, UQCRC2, USO1, USP1, USP10, USP8, UTRN, VAMP3, VCL, VPS11, VPS13B, VPS13D, VTA1, WDR36, XPR1, XRCC5, XRN2, ZFAND3, ZFP28, ZFP91, ZFYVE9, ZKSCAN8, ZMYM4, ZNF26, ZNF292, ZNF316, ZNF460, ZNF572, ZNF654, ZNF66, ZNF761, ZNF865, ZYG11B
Column: JCSM-16-e13661-s003.xlsx-Table_S7-639_significant_genes_selected_by_proposed_method

Genes (207): ABHD13, ACE, ACKR4, ACVR1B, ADAMTSL1, AGO3, AIP, AKR1B10, AKR1B15, ALPK1, ANGPTL3, ANKFN1, APOBEC3H, APPL1, AQP1, ARF1, ARL14, ARSG, ATM, ATP1A2, ATP2C1, ATP6V1A, ATP6V1B2, B3GALT1, BACE2, BATF, BIRC3, BPIFB1, C1QC, CA13, CABIN1, CAPN15, CCDC33, CCL13, CCR9, CD2, CD300LG, CD5, CDC42, CEACAM5, CHD9, CIRBP, CLDN18, CLEC16A, CLEC3A, CLSTN3, CLTC, COL13A1, COL27A1, COL5A1, CPZ, CSPP1, CWC27, CYP1A2, CYP4B1, DAGLA, DCUN1D4, DDX46, DENND3, DGCR8, DHX30, DIP2B, DYNC1H1, DYNC1I2, DYNC2H1, DYSF, EIF4A2, ELFN1, FASLG, FBLN1, FBLN2, FGD5, FNDC3A, FNDC3B, FOXN1, GEN1, GJB5, GLIPR1L1, GPR22, GPSM2, GRAMD4, GREB1, GREP1, GSE1, GTF2IRD1, GTF3C4, GUK1, H6PD, HMCN2, HNF1A, HSD3B1, IFT56, IGFN1, IKBKB, IKZF1, IL32, INF2, IPO11, ISG20, ISX, ITIH3, JPH3, KALRN, KIAA1549L, KLF17, LAMC3, LAT, LCE6A, LDB3, LHX4, LIPJ, LIPK, LRFN4, MAN2B2, MEGF8, METAP2, MROH2A, MROH7, MS4A18, MTX2, MYO18B, MYO7B, MYOZ3, MZT2B, NCDN, NCK1, NEK7, NF1, NFASC, NHLRC2, NLK, OBP2A, OPN4, OPRM1, OR11H4, OR2A14, OR2A2, OR4C13, OR8G1, OTOG, PADI1, PALS1, PCK1, PI3, PLEKHF1, POLR3E, POM121, PSD2, PSKH1, PTPN12, PTPRF, PTPRU, PVRIG, QKI, RAB25, RANBP2, RASA2, RGS21, RPL13A, RPS11, RPS6KB2, RYR2, S1PR1, SHOC2, SIPA1L3, SLC13A2, SLC22A12, SLC24A3, SLC28A1, SLC38A3, SLCO2B1, SMARCA4, SMOC1, SORCS3, SPTAN1, STK32B, SZT2, TAAR8, TBC1D10C, TBC1D21, TBC1D23, TEX29, TGM3, TIGIT, TLE4, TMCO6, TMEM139, TMEM42, TMEM63C, TMPRSS4, TRAPPC2L, TRRAP, TSC2, TTC3, TVP23B, UBASH3A, UBR3, UNC13B, UNC13C, USP43, VPS13B, WBP4, WDFY4, ZNF618, ZNF687, ZNF74, ZRANB1
Column: JCSM-16-e13661-s003.xlsx-Table_S7-Unnamed_1

Genes (195): AADAC, ABCE1, ACOXL, ADAMTS19, AJAP1, ALPP, ARPC2, ARRDC2, ART3, ASIC4, ATF7IP, ATP6V0A2, BACC1, BAG3, BCL2L2, BIRC5, BPIFA3, BPIFB2, C11orf52, C5AR1, C6orf141, C7orf57, CACNB2, CAP1, CCDC18, CCDC85A, CCL22, CCND1, CCR8, CD1E, CEP55, CERS4, CHSY3, CLCA1, CLEC3B, CLEC4A, CLUL1, COL26A1, COMT, CPB1, DCAF6, DPYSL4, DTL, DUSP5, EGF, EGFLAM, EML6, ENDOG, ENGASE, ERAP2, FABP6, FAM135A, FAM180B, FBLN2, FCHO1, FFAR3, GLYATL3, GOLGA6C, GORAB, GPRIN2, GRIK2, GTF2IRD1, GUF1, HERC6, HEXB, HSD3B1, IER5, IFITM1, IL23R, IL32, INMT, IRAK1BP1, ITM2C, ITPR1, KAZALD1, KLF2, KPLCE, KPRP, LGALS9, LGI1, LHFPL5, LIPG, LOXL1, LPCAT2, LURAP1L, LYPLAL1, MAPK4, MC1R, MCM8, MIB2, MRAS, MRPS9, MS4A5, MT1M, MTA1, MUCL1, MYH7B, NCAM2, NDUFS7, NECAB1, NECAB2, NFASC, NICOL1, NUP214, NUTM2A, OR11H6, OR2A5, OR2L8, OR4C13, OR4C16, OR4F5, OR51Q1, OR5H1, OR5H15, OR6C4, ORM1, P2RY2, PARM1, PCDHB2, PDE12, PELO, PGM5, PGS1, PIKFYVE, PLD3, POU2F3, PPP1R3G, PPP2R5C, PRAMEF20, PRKCA, PROM2, PRSS35, PSMG4, PTPN23, PTPRU, RABGAP1, RBM17, RECK, RGS9BP, RLIG1, RNF111, RRP36, RWDD3, SAMD4A, SENP6, SENP8, SERPINB2, SETBP1, SGCG, SH2B3, SIPA1L3, SKIL, SLC18A3, SLC4A4, SLC7A2, SMARCA4, SMARCA5, SNX21, SPATA7, SPCS1, SPIB, SPINK6, SRGN, SRRM5, SUGT1, SUSD2, SYT11, TAAR9, THBS1, TMEM120B, TMEM182, TMEM191C, TMEM278, TMPRSS12, TRAF3, TRIM54, TSHB, TTC4, TTC9, TYR, UBA52, UBE2Q2, USE1, WASF3, WDR62, WRAP53, ZCCHC4, ZNF441, ZNF534, ZNF567, ZNF628, ZNF714, ZNF775, ZNF844, ZNF90
Column: JCSM-16-e13661-s003.xlsx-Table_S7-Unnamed_2

Paper: PMC11883102
